Gene lists read by software from the paper's tables and supplementary files (Rummagene). Names were converted to human gene symbols, whatever the organism studied; row order is not kept.

Genes (893): PDPN TRDN CENPF FABP7 RPL18A NDUFS3 NXF1 SLC7A8 RFC1 FLAD1 ELK4 PTPN14 PML SEPHS2 APEX1 SLCO3A1 SLC2A3 BRD2 APOBEC3C ANKS1A KRTCAP2 ADRM1 BUB3 SDHAF2 UBQLN1 HESX1 SPTLC2 PRKAR1B C11orf58 KHK GFPT1 SHTN1 TXNIP NME6 VMA22 NIT2 ARSK PTBP2 CCNC RBM39 NFE2L1 HDAC2 KIAA1328 DIABLO JMJD1C MBTPS1 EIF3L SNRNP25 GNG5 LYRM1 SORD RPS21 FBXL6 DAD1 ZGRF1 PPIG FXR1 YWHAZ CAPG RNH1 UBE2H MED16 CAMKMT TTC1 KIN DLAT UQCRB SCNN1A PTS ZCCHC8 SERINC3 RFFL ATG7 STIP1 DDX5 FOXH1 LIAS ST14 CHAC1 MT2A LAMC1 MRPL17 NDUFAF2 C20orf96 POLR2E TIMP1 HNRNPD RAP1B UXS1 KRABD2 ASL RND2 OSBPL8 TM7SF3 H2BC26 TSPAN14 TCTN1 TOLLIP NAV2 UQCR11 AIF1L GTPBP1 MRPL37 MIIP CKAP2 ALG3 NSDHL RAB3B UIMC1 NSMCE1 ORC1 PRKX IZUMO2 DGCR6L RIMKLA EFNA5 DTX3 SERPING1 MAP1B GDE1 FAF1 ERICH5 PAM16 TRIML2 PSME3IP1 PDLIM1 COA3 PMAIP1 CYC1 SLFN12 CLNS1A BCL2L1 TRMT10B RTF2 ACYP2 LIMA1 PLPPR4 PERP RIOK1 IFITM1 DLST ZBTB35 OTX2 CCT6A NIBAN1 UBE2D2 HSPA8 NCDN UPF2 RPL22 RELB TENM3 BTBD6 CCNJL ZIC2 PRICKLE1 HTATIP2 DMKN EPRS1 HSPA4 YWHAB KLHL25 TTI2 CDK1 SLC1A5 NUDT4 PMPCA FKBP2 NUDT12 TIMM9 TMA7 PRR14L MIX23 TPM3 PPP6R2 HAS2 CCDC174 ATP6V0D1 CHST9 CDH3 H1-2 ATAT1 HNRNPU ZYX EWSR1 ANXA11 DNAJA2 EIF4E TXNL1 NFKBIB GABARAPL1 TBC1D7 NPC2 PLA2G3 ZNF160 GLT8D1 ARPC1A H1-4 SYF2 MRPS30 GPBP1L1 ERG28 C19orf53 GPX4 CDC123 STK38 CTNNA3 AASS TMEM179B SPCS3 BCAS3 RABGGTA PI4KB COX20 RHNO1 GNAI2 PTGES3 TIMM50 ADD3 GHITM BBS9 ZFAND2B NDC80 STIL SV2A ZNF277 PSMG3 BRCA1 ABCA1 POLG2 TALDO1 CSPP1 TCEAL3 FRAT2 LSG1 NUDT2 MTG1 MAP2K4 ZMIZ2 NAPA COQ8A YWHAE PLEKHA5 PHAX SACK1H PLSCR1 NODAL EIF5AL1 PTTG1 KIF1A PCSK5 GSTO1 UBXN11 MTLN WDR72 NUDT5 AKR1A1 FAM133B RBPJ SMIM29 HUWE1 NAXE ZFPL1 SRRM1 CDC42EP3 TLCD1 PLOD3 AFG3L2 TRUB2 PHLDA1 PSMD10 HSF1 TIMP4 PAK2 TOP1MT PSMD11 S100A10 KCTD10 NOLC1 RPIA RPS6KA1 PDPK1 SERTAD1 GRB10 ZNF708 RBM10 DHX9 RAB3C IGF2BP2 BECN1 MED20 RNF41 UBL5 UBE2L3 LSM12 POLR3GL CCDC91 BEX3 H3-3B PTPRG GOLT1B GRHPR BCL7A RIMKLB TIMCC ANKLE2 PPP1R15A SMG5 CRACR2B EEA1 RERE EXOSC7 PHC2 MGST2 ARGFX ZNF787 ITGA3 EXOSC8 XKR4 KRT18 TFAP2C CCDC124 BOLA1 DNAJC11 NDUFA1 ZBTB6 LRRC59 RBM25 ACOT8 TPM4 ENO1 PUDP DNAJC18 CD55 AGPAT4 CASP2 RGS16 ROMO1 IFRD1 PLXNB1 GJA1 KIAA0825 MUC20 SLC27A4 LIMCH1 CDK13 TNNT1 PCCB ATP6V1F H3C8 H3C7 VIM DPPA4 BCCIP CORO2A DAGLB TRAK1 KNOP1 SUMO2 CAPRIN1 TUFM STK16 EIF3K TRMT1 MRPL9 AIFM1 ERBB3 MAGEE1 CLDN7 LPCAT3 EDEM2 VRTN CDK2AP2 TCAF1 VEGFA MEIS3 RMDN1 SCLY CYB5A DIAPH2 EIF4B CCDC24 PYROXD1 TRPC4AP NFRKB RANGAP1 KLHL28 UPP1 ARL16 FZD7 DLD MCRS1 WDR18 ZNF567 RALBP1 ACOX2 RHOC CDCP1 IGFBP6 WDR1 ZNF771 CTSA FKBP8 AKTIP CIAO3 FABP3 CCDC127 DCTN3 NANS ZZZ3 AGRN ACSL3 GADD45GIP1 VPS37C RBM27 LRRC49 IGF2BP1 ABLIM1 NUDC BAG2 ERH LACTB LANCL2 SMAP1 PLIN3 RAP2B RSRC2 CRIPT SBF1 PQBP1 ATIC ELAVL2 BROX CCDC138 ANKRD52 RP9 ZDHHC24 KCNT2 UBAP2L F3 MRPS25 MLF2 ELP2 TUBG1 CNOT7 LAMA4 KDR ALDOC ARL6IP4 PYGL GRIA3 TRIP6 CHRAC1 MED18 MED7 NDUFA6 RBBP4 BANF1 ZNF581 RAB3IP KDM2B CD320 PDIA6 CARS2 SH3KBP1 ADGRL2 PLAA SMG9 CDA PRORP RRAS2 PSMF1 NOP14 DBT AGAP5 CXXC5 NOP16 EARS2 HK1 PKM TUBA1C NEFM STX16 MRPL35 C18orf21 PCDHA11 HMOX1 THRAP3 AMBRA1 SMG6 TACC3 TMT1A GEMIN5 EIF1 CCDC82 TMPO AEN TNNC1 LMO4 MAD2L2 SEC31A DTD1 HNRNPUL1 NUCLEOLIN MCRIP1 BTF3 SLC35A2 RUVBL2 ABCF1 GPR87 MAN2B2 SPIDR ID3 SGPL1 PTGR1 TMA16 WDR43 WIZ PLIN2 AZI2 CELSR3 CEP128 AP1M2 VEPH1 NELFCD DCLK1 CCDC12 POLD2 SHOC2 RPS8 CCDC43 MICAL1 THTPA SFSWAP FBXO36 PPT1 FLII UTRN UBE4A VIRMA LONP1 TXNL4A ZNF408 TMEM106C ARHGEF18 CTNNA1 IGF1R ZNRF1 LARP1 HAX1 SARDH ROR1 FBXW7 CALB1 DENND4B RPAP3 EIF3B FTL KDELR2 H3C11 KDM1A HYPK TFPI2 ZNF85 RHOG SPATA33 NUCB1 SUGP2 SCO2 ID2 MYH9 ZBTB1 BASP1 DUSP3 NQO1 BIN3 GNL1 PUM3 GRB2 HPDL UBXN2A SEC23IP ZNF100 USP12 KIF24 SLC35B4 SFRP1 CXCR4 ORAI1 NTHL1 RNF34 SMIM11 SGSM1 MVD ALDH7A1 ZNF197 CSE1L CSKMT XRCC1 ZC3H13 EMG1 TMEM242 SLC50A1 AKAP14 ARID3B FANCI LENG1 TMED3 MICU1 TAF12 RBFOX2 CROT CXCL5 SNRPN ANKRD46 SGCB KIAA0040 GORASP2 FLNB AMPD2 EPS8L2 LYRM2 LAD1 DOHH TPK1 PAICS HDHD2 KCMF1 PRPF38B SON SRSF12 GNAS TM2D2 NECAP1 TENT4B CIMAP3 TRIM24 SCN9A NT5C MTAP GPX8 RPL24 CASC3 ATP1A1 LTAP1 TPRN SNRPA CIC SEC63 PIGN VANGL1 GABRB3 ARHGAP21 AIMP2 NRIP3 PHGDH NAV3 NATD1 DIXDC1 MANF LUZP1 AHCYL1 GGT1 EEF2 PNP PKMYT1 SLC4A1AP TUBB2B ZNF202 HSP90AA1 SOX4 DDIT4 ITSN1 RGS2 ZNF593 ELOB SMARCA4 SETD4 FCGRT SLC7A1 VDAC1 PSIP1 GTSE1 KAT7 HES1 CKB TMEM138 ZNF423 HTRA4 DKC1 GPI CDH4 CDK14 H2BC11 SCAMP3 REXO2 PTMS SCAF1 FAM174B CILK1 USP22 ARCN1 AKAP9 BLCAP SF3B5 ASAP1 RPL3 ORC4 TMPRSS11E CENPS-CORT NOP2 PISD NDUFB10 PIAS1 RSL1D1 TMEM167A GATD1 ZNF32 SLC66A1 METTL25 IFI6 GGPS1 PDE6G THAP7 SEPTIN9 RAB1A NIP7 GSKIP TMEM41B ZNF814 NUBP1 TERF2IP GFPT2 CHD2 TNRC6A ENAH ZC3H14 SIGIRR ATXN10 SH3BGRL2 PSMD1 TMEM158 RBIS SLC39A3 WDR74 FBXL12 AMACR MDK WDR41 MYL6 TMBIM6 USP20 RPS3 LYPD1 TLCD3A OSGEP RYBP UBXN6 TRIM28 AIMP1 YIPF6 EIF2A RPS4X BOLA2 POLR3K ITGAE PLK1 NT5DC2 ZMYM3 STEEP1 MSL3 RNF187 DUSP23 ADAMTSL3 LRP10 CNNM3 HSPH1 TBC1D13 BEX1 SFPQ TBC1D22A MICA BICD2 RTL8C CCT8 DDX3X HELLS OGG1 PRDX2 IDI1 BEX4 POLR2A ZFAND5 GMFB KRTCAP3 NPM1 GIGYF2 PCK2 ZNF490 TSPAN6 GCHFR HCFC1R1 FAAH S100PBP CDK10 PSMA7 H1-1 POLR3D CDH8 KTN1 PTPN11 SARAF FBXO46 ZNF544 TAF1D PTRH2 PSMG1 ADM PUF60 SLC25A23 SETD5 AFMID MPHOSPH6 CRYBG2 FADS2 RESF1 EZR SEC24C THNSL1 C5orf34 ALDOA CCDC17 PLD2 MYO1C SUPT4H1 CLTC MEMO1 CHGB ACTG1 PHF20 ETV5 GNPTAB GRTP1 UXT GADD45A SOX11 ETV1 PHACTR2 PFN2 RSRC1 ZNF793 CNBP PSMG4 TAGLN3 CBS PEF1 H3C10 RBM5 CIAO2B ZNF281 PLAC8L1 RPAP1 DNM1L SVIP FLVCR1 SERBP1 DERA MRPS24 KIF18A SSRP1 NCBP2 ROGDI ATP8B1 ERCC1 NSA2 PRDM15 AURKB GPN2 RPL4 PITPNC1 NPY ANXA1 GARIN5A SCRIB USP39 TMEM108 SLC7A5 NOP53 MED1 LSM10 RPL21 NUDT9 COX18
Column: srep28995-s2.xls-ARGFX-gene; srep28995-s2.xls-DUXA-gene
Caption: Supplementary Dataset 1

Genes (672): LDOC1 SPRY4 TMEM176A DHX9 MRPS21 HYOU1 COCH GPRC5B KIAA0040 UBXN1 ATP5MJ RTKN BRD4 POLA1 ATP5IF1 UQCRB CLU WDR82 PALB2 UGT3A1 ZNF506 HES1 RPS9 DPPA3 FOXA3 HLA-DMA GPBP1L1 SPOUT1 ATP13A1 CPNE1 DUS4L WDR76 PDE2A RHOA C11orf71 SYT1 TPM1 MOB4 CNPPD1 MKI67 CELF1 CAPG CFAP298 GALT DHFR TLE4 TPI1 WLS EWSR1 GTF3C2 GAPDH RTKN2 PROM1 HMGA1 CDCA3 RECQL5 TUFT1 TRIM28 COA4 RPL39L VDAC2 ZNF677 KHDRBS1 DHX37 APRT UQCC5 MAP3K20 PSPH NFATC2IP SEMA6A TLCD1 ITPA SSBP1 RBMX DDX23 MYSM1 S100A13 NPRL2 CCNK ENAH HSPB1 CCT7 CDH26 CIAO1 ARL6IP4 CLK4 NEIL3 PRMT5 CHD8 NOL11 ZFR ZYX SAC3D1 COPS6 RRP15 FANCF PCLAF DSG2 EPHX1 RABIF MGST2 TMEM108 H3-3B TSLIG2 AIMP2 NELFB YARS1 DDX3X PSMA7 DAD1 SRSF11 MLST8 LDHB PCLO UQCRC1 NOPCHAP1 PSMD8 ABLIM1 UBE3A PRPF31 ZNF23 WRAP53 CHAF1A SS18L2 FAR1 LDHA PLD3 NDE1 ALKBH7 YTHDF2 DNMT3B PCNT DENR TRIT1 MT1H CHD9 C19orf33 ARL3 QTRT1 XPO7 MANBAL SLC25A44 HMG20B ETF1 PPM1G GADD45A CLASRP LRP6 SMARCA4 CENPN SPHK2 NUCKS1 RFWD3 STK3 HNRNPUL1 IFT74 GGT1 GGPS1 BRD2 SSR2 PPID S100PBP ALG3 UQCR11 PSMC6 HNRNPA0 ZNF277 CNOT7 TRIM27 LAMA5 DOCK5 LYAR ATP5F1D SMAD2 ADGRL2 STK26 IGFBP6 EXOSC7 KLHL7 YWHAQ ZNF207 MEIS3 KIAA0825 PSMB1 RAC2 RNASEH1 LSM14A HPS3 RTL8A UBE2I STC2 ARPC1A TALDO1 CTSC ZSCAN4 SLC35A4 RINL ARSL PKN2 CKAP5 MBD3 POLR3F SPG7 METTL18 FBL ZFP42 C21orf91 NDUFV1 ZNF563 WDR33 RPS23 ANKRD46 FARSA PPIL3 THOC6 FOXK2 TEAD2 H4C16 PHACTR4 CNOT12 G6PC3 ARPP19 APOO XPC ROR1 ZNF398 IGF2BP1 DHX33 VMA12 FLYWCH2 CTNS PLTP PRRC2C N4BP2L2 DRG1 DTX2 EIF4B RPS7 ZNF282 TMEM45A EBPL TOM1 PSMA4 NSRP1 DTL CCDC14 SLC39A7 MTMR9 ZNF569 FLNA PCBP2 PCBD1 PHAX ELP4 ADNP GOSR2 PGRMC2 NR3C1 USP13 RAB17 ATP8A2 REV1 ARFGAP2 CARMIL1 CETN3 TMEM237 ASPSCR1 HSP90AA1 TBC1D22A APEH CYB5B CRIP3 TSPYL4 ACTN1 LAMP2 DDX27 RPL32 SIK2 ARL4A ATP6V0A1 NUBP2 KRT8 CYFIP2 DNAL1 ENPP1 H4C4 SNRNP27 LPXN ZSWIM8 SEC14L1 EFCAB11 MME NUP133 ECPAS PRPS2 CD2BP2 UTF1 PRORP THAP5 PHPT1 VPS41 RABGEF1 KDM5A MBD5 FBXO22 TSC1 CTTN LARP7 CCDC71 CDCA7L PTP4A2 PIGS CDC5L ACOT9 APEX1 TCTA CARHSP1 COPE RPRD2 PAK1 LCMT1 OTUD6B CDC40 SYT14 P3H4 BCAS4 ETV1 PLA2G4C TMA7 HSPD1 DCAF11 CDK1 WDR20 ATAD5 NOL7 MKNK1 ZNF813 STXBP1 PXMP4 FGFBP3 PITPNC1 ZNF133 RRM2 TTC39B HIGD1A MRM2 BSG TRAPPC13 TXNL1 FERMT2 RANBP1 NDUFB2 ZNF561 RSL1D1 LHPP ZDHHC15 SHISA5 GIGYF2 RBBP8 MRPS17 ZFP36L1 SH3GLB1 TBL1Y DDX46 CALM2 SLC38A5 SEC13 CTCF DNAJC28 LITAF RABL2A CHCHD7 OS9 PRDX2 RAB13 ANKFY1 VPS51 HNRNPDL SUPT6H CENPS-CORT ZNF286A STMN1 NFE2L2 SNTG1 COMMD8 SPDL1 TNPO3 KRTCAP3 POLD4 YJU2B HAUS4 EHHADH MCM5 EXOSC1 AAK1 SRPK1 NEDD4 EMP2 LGALS7 LENG8 TCOF1 CCDC181 BCAP31 PPHLN1 TNNC2 CDS2 GTF2E2 CSTPP1 FNDC3A SNX8 FIS1 RPL35 EIF3G SMIM26 AP1B1 POLR3G CTH SF3B1 LAPTM4B ZNF793 MFN1 ILF2 CWC27 VRK2 RPL13A TMEM158 ARL6 EDC3 RUVBL1 ZCCHC9 PLEKHO1 DNAI3 MORF4L2 LOC389831 IWS1 TMEM74 CTBP2 RPL10A HACD3 EBF1 PAICS DNAJC15 BAG6 HNRNPUL2 CDK11B DCAF7 SC5D CDK7 L1TD1 GEMIN7 CRK MYADM TNFRSF8 NRDE2 NASP PGK1 NFATC4 RPS18 ZNF44 KRCC1 RBM15B SRPRB PRAP1 HDAC1 TSR1 STAT3 RAD50 PCBP4 WWOX SH3RF2 PCDH10 CDC20 HSPA5 SUPT16H TADA3 XXYLT1 MRPL18 UBQLN4 CPVL RNF26 MOB1B ZNF281 GNG2 SNAP23 SMC1A RRP36 YIPF5 PHGDH VPS26B UBAP1 RBM43 UQCR10 PABPC1 GPC6 SMC3 ZCCHC17 MKRN2OS FOXRED1 SEPTIN6 NCBP3 FDFT1 CIMAP3 UNC5D SKIC2 NAA16 VAT1 PCNA CCK TMED2 TSPAN3 POR ATP6V1F SELENOH IPO5 MAP4K4 L3MBTL2 PIWIL2 RIPOR2 PHIP GPS2 TRAM2 BTBD10 FST ADCY2 PIGK TMSB15A HS3ST2 NUP214 KNSTRN POLR2D NGRN ANP32A NKTR CENPE KDELR3 CALM3 MRPL30 TRIML2 ZBTB9 TANK HNRNPC UACA PKM PHC1 LUC7L MLXIP SH3BGRL3 PPP6R1 SIKE1 STAM MMADHC RPL7 MICU1 HNRNPA1 RPS14 MRPS15 ADSL SEC31B RANBP3 HIF1AN RPLP2 BANF1 DALRD3 GTF2A2 MRPL27 HYCC1 USP9X HS6ST1 TRAPPC4 TTF1 EEF1A1 PINLYP RPL21 TCEAL4 TIMM10 GPX8 SMPDL3B ZC3H18 SLC1A5 ZNF91 ZNRD2 RBPJ RPL23 IFT54 CLASP2 DGUOK ARF3 ZNF655 CSTF2T COX15 ECH1 ZNF93 DDX50 PA2G4 SLC25A35 MICAL3 OTX2 RPN2 CHORDC1 SQSTM1 USP28 DNAJC4 ZNF69 DCAF5 LINS1 PLXNB2 H2AZ2 RAI14 INPP1 KHSRP SEPHS1 TIGD4 ZFYVE21 CANT1 TUFM GPATCH4 NHSL1 IFT38 ACTR1A CHPF2 ABHD14B MT1F PPIH ITSN2 HAS2 TIMMDC1 ZNF98 COX18 FAN1 AK4 IMPDH2 SLC68A1 CD81 APPL1 CERT1 DDX1 MTMR6 EXTL3 ACLY DENND5B MESD FOXN3 SNRNP200 GSTP1 GRAMD1C PEPD PDCD7 SPINT2 STX8 BCLAF1 LIN9 CBS EBAG9 MAPT ARK2N GOLGA5 ACAP1 PNN SAP18 ARHGEF19 LSM10 TP53I3 TRIB2 MARVELD3 NEK3 ORMDL3 REXO2 SVIP HSP90B1 ZNF587 PLEKHA7 WDR74
Column: srep28995-s2.xls-CPHX1-gene
Caption: Supplementary Dataset 1

Genes (652): PIGN REX1BD GPALPP1 GFPT1 OSBPL2 SAAL1 BAP1 CASP8AP2 PSMF1 HUS1 RARS2 TJAP1 PARP2 COQ8B TOR1A MAP1B AURKAIP1 HMGN4 HNRNPD SNRPE EXOC7 APOC1 PSMA7 NCOA7 ITGB5 DSP SEC63 MIEN1 NUP214 FBL KIAA1328 RMDN1 PA2G4 MSH3 MRPL37 DBN1 GABRB3 TPX2 RALY RIOK3 OTUD6B C17orf100 MRPS27 BAZ1B TTC38 SCAPER GNAS RAB3A STC2 NSUN5 HMGB1 APOOL TAF10 STYX CFAP298 PSMD7 EEF1AKMT1 ARFGAP2 CA4 ANKHD1 H2BC21 PDRG1 EFTUD2 GPATCH8 MLF2 PRAP1 EDEM2 ARHGEF11 GIPC1 MRPL2 STX18 BECN1 PET100 SENP2 B4GALT7 XRN1 ZNF106 MIIP POLQ MMP2 CXCL5 YARS1 RPS6KA1 LIPH LSM12 DBNDD2 MYD88 SLC17A5 KIAA0825 SLC1A5 SLC3A2 USP10 PSMD1 CSTF1 FDFT1 TMEM69 RMI1 UGDH H3-3A TUBB ABTB3 MT2A GNPDA2 ANXA6 SEPTIN9 GSTO1 OFD1 SPATS2L YWHAQ H3C8 SELENOP ATP6V1E1 RPL11 RPL13 STOM PCLAF NUCKS1 CTBP2 SLC68A1 PLEKHO1 TAPT1 ZNF830 CCDC66 UBXN2A PABPC1 DUSP7 GTF2A2 IPO5 DTNB WDR41 BRPF1 HLA-B RINL RIF1 SLC16A1 ATAD2 RTL8A DPPA3 EXOSC2 IFT46 NHERF1 HIF1AN YTHDC1 SLC39A10 RBBP7 ATP6V1G1 GTF2H5 FADS1 LAGE3 NADSYN1 KPNB1 ZNF649 PRRC2A DDX11 SIGMAR1 AIG1 SIRT2 ZNF286A CPSF2 CDIPT MT1E GRPEL1 BBS7 SARS2 SNRNP200 AASDH NOPCHAP1 TCF25 SEPSECS WRAP53 TIMM44 MRPL17 AKIP1 ACYP1 CAPZA2 TSEN2 FARSA PFN2 PXMP4 SORD JMJD1C POLR3H SLC38A5 ARIH2 GPX7 ORMDL1 TMEM177 RANBP6 NOC2L ACTR1B MIGA1 ZNF507 L1TD1 HIF1A C2orf80 EIF1AD TSACC MLEC BCLAF1 POLH SERINC3 TSR2 POP5 ANKRD39 NEMF HNRNPC ZNF85 SCAMP5 EWSR1 MTAP ETV3 PPP2R3C MT1G PDPN AGPAT5 UBIAD1 FHDC1 NELFCD AGBL3 RNF6 SPOP RPS9 ACOT7 CCT4 SLC11A1 SMC2 ACOT9 TRUB1 ACADM TSC22D4 GALNT7 NUDCD3 RPL23 RPS27 CEP76 PYM1 KIF4A ZBTB6 JPH4 NDUFV2 BACH1 CWC25 MRPL9 SNRPD2 FST PAICS PGM1 RNASEH2A TMBIM6 AAK1 RFT1 MAT2B BRD4 CHFR POLR2L HAUS5 CAPNS1 GHITM BOLA1 CHD4 MREG KANSL2 LYRM1 SHISA5 PNPLA8 PIGK HAUS4 TRIP4 NGRN NTAQ1 TIPE1 MYO10 PPP1R11 PBX3 CCDC152 FBXO28 ZNF260 PPIE TIMM9 STK24 PIGO FKBP4 AUNIP ZNF726 MTERF1 KANK2 GLA MECR SNX8 AKAP8L HCFC1R1 UBXN8 RND1 WDR6 RPS4Y1 ABHD18 TAF2 SMAD5 CCDC34 CCT3 PPP1CC FXN IDH1 WFDC2 COL14A1 TMLHE CCT7 RRP8 NCAPD3 FBXW7 UTP23 IL17RD ARFIP1 UQCRHL H2BC17 EIF4E2 SNRPB DNAJA3 RANBP2 SMS TAF9 RBM17 DBR1 ATXN3 COL6A1 TMEM60 ITSN1 PKMYT1 ANAPC16 ANKRD62 KMT5B NDUFB10 ARID3B LUC7L PHB2 HNRNPR ZIK1 IFNAR1 ZNF561 PPP1CA CAPRIN2 NUBP2 EFHC1 KNSTRN CSTPP1 RPL7 DNAJC10 YJU2B HSPA9 ZNF207 CDCA7L NUMB DNAAF2 DPY30 SOD2 DDX21 ARID4B MAPRE1 S100A10 ZC3H13 PHACTR4 CTPS1 KRT18 PPP1CB SNX2 TMEM167B NINJ1 H2AZ1 CLK2 ANKRD11 H3-3B TGIF1 ADISSP DOLK HADHA RHEBL1 CSNK2A1 FLVCR1 ARLN CEP85 TIMMDC1 ENOX2 TTLL4 EEF2KMT HSP90AA1 UBL5 ALKBH5 SNX17 MRPL13 SNAP23 TBCA EIF4A3 GABARAPL2 YBX1 TXNL4A LAPTM4B NPC2 TXNL4B MPG ZW10 JUN TEX264 ZNF512 CEP295 CER1 MKNK2 PPP2R2B TMEM258 FBXL12 GM2A PRRC2C CEP164 TAF9B EI24 OAZ1 SYT6 HNMT PIAS3 NEMP1 EEF1A1 HSCB EIF5B SLC35E4 ANKRD46 LTA4H KCMF1 HNRNPUL1 ARL4A SNRPC TANK QTRT1 PSMD3 LPXN BCAT2 PDLIM7 SLC25A3 RANBP3 ADD2 CHD8 VDAC1 MRPL4 POLB NCAPG2 FASTKD1 TASP1 CLN3 UBE2D2 IFT20 YWHAH PEX16 JAM2 MMADHC CUL4A RAB14 CKS1B TBCB APPL1 SRPRB EBP LDB1 FDXR NOSIP PCID2 P4HTM UCHL1 EFEMP1 ING5 GINS2 ENSA NOP2 PCDH10 TYW1 ZFAND2A HDAC7 TSPYL4 SF1 GEMIN8 GSTZ1 TMEM219 MPV17 SCRIB C1orf35 COX8A SELENOI SRRT SALL2 TRIM2 BSCL2 WDR83OS C2CD3 SLC29A2 PSMB5 NAPG CDKN1C MSN CFAP68 ZNF790 ING4 EEF1E1 NOLC1 PPWD1 ALDOC CUL7 MT1X TUBA4A MAGED1 CTDNEP1 NFKBIB GPATCH4 ZNF547 FUS TMEM45A MCTS1 HIGD1A NOP56 ROMO1 ANKMY2 NOL11 PTMA TMEM243 PPARGC1A PUM1 MTRFR RTKN2 HACD4 TMEM107 SUMO3 FAH PDLIM5 SWAP70 EIF1AY MT1F FIRRM MRPS18A RLIG1 TNFAIP8 SDC4 CALCRL CDK2AP1 PNPLA6 PHYH ARRDC1 CNOT9 CA14 DARS2 SERP1 TECR ATP6V1F TPI1 TYMS IDH3A APEH WDR62 RAB3GAP1 TYW3 RRM2 DLG3 RPUSD3 PTPA RNF26 SEPHS1 UQCC5 S100A4 PNISR MAPK12 SKA2 NFS1 SLC35E1 CORO1A ENTR1 RNF4 DEMA1 ACAA1 KLHL7 DMAC2 TPM3 GIGYF1 PXDN HNRNPL EIF3K CCAR2 FKBPL MT1H LIN28A DDX6 MTFP1 TM2D1 PIGC TSLIG3B PINLYP GPAT4 SRM TSSC4 SCNN1A CDC42SE1 NDUFS1 SFPQ TPM1 STK25 ADCY2 DNMT3B CYB5D2 CSNK1D ENO2 ZDHHC12 LMNA RSRP1 TSPAN7 HYOU1 TLCD3B RHEB UBAP2L NAT14 RBM42 COA3 RPL22 EMC2 AP2A1 NODAL CYBRD1 MRPL38 ENO1 SLC27A5 GYPC CCDC77 ATP1A1 DIABLO ATP5MJ FOXRED1 EIF4EBP3 CHERP MAPK8IP3 DDX49 PGD RUFY1 RP9 IBTK WDR55 AKT1S1 SPARC SALL4 PRKAG2 TMEM230 KCTD14 MKRN1 UBLCP1 NDUFB7 SPIN3 TUBB2B MOB4 GFUS PPIL3
Column: srep28995-s2.xls-CPHX2-gene
Caption: Supplementary Dataset 1

Genes (377): NOP16 SUPT6H GNL2 TIAL1 TMEM120A CD74 HEATR5A TLCD3A TTI2 ZNHIT3 LYPLA2 ARGLU1 KIAA0825 MRPL30 NOLC1 DCAKD DEPDC1 PRKAG1 BDH2 SGTA PEX14 NOP56 BSDC1 EIF3K PAPOLG SLC35B4 CFL1 ZNF844 SERPINE1 AP1G1 NANOG RBBP8 RHOC CDYL METTL1 UBE4B DSN1 ARF5 WDR1 IGFBP2 BCAP31 ZNF69 COQ3 DMAC2L TMEM183A IST1 ATP1A1 ZNF208 EPHA4 ALDH9A1 TTLL12 CALM3 MARCHF3 ANP32E HNRNPH2 CCT3 AP3S2 RBM8A DIPK1A YWHAQ RBM45 SFXN1 SLC67A2 PKIB AP3B1 COA4 EIF3G MARCKSL1 ARHGEF19 HNRNPA2B1 C13orf42 KRT18 EP300 CLDN7 CCDC136 IGFBP6 SPNS1 RPL37 STAT2 ATF5 LAP3 PHC1 HSPA13 SMARCB1 BTF3 RSL1D1 EMC6 YBX1 SFRP1 STAMBP RAB9A TRAF5 SHMT1 ZNF181 DNAJB12 SRP72 GPS2 SOCS3 H3C2 AAAS EIF6 RBPJ TUBA1C CITED2 UCHL1 FERMT2 MUL1 SNRPB CARD8 TMEM39B SKIC3 ERCC3 FBXL5 ADD2 SNX17 FKBP11 ATXN7L2 DNAAF2 NAT10 ILKAP SMCHD1 ZFC3H1 UGGT2 KIAA0319L EVL NHP2 EIF2S2 BBS7 MT1H RPA2 ZFR SLC29A1 RHNO1 LIG1 PAFAH1B2 PDCD10 PLGRKT DBNDD2 TSFM CSTF2T WBP2 BAG3 ERP44 BNC2 FLVCR1 TNRC6B PPP1R14B THY1 THAP3 STX12 CRMP1 LYSMD3 MID1 SNX27 MME RBMS1 TMPRSS9 NOP2 GCC2 HSPD1 PRPSAP1 DKKL1 LMAN2 UQCRQ CENPO RANGRF RPL13A ZNF24 LARP7 RRP1 TSLIG3A PPP1R10 UBE2C SLC7A11 NRDE2 PHACTR4 ZNF557 ZRSR2 MRPL28 CYB5R2 THOC7 RPL21 TXNL4B SRSF9 STMN3 VAPA XPOT DDAH1 BMS1 SLC3A2 GLIPR1L1 BCAN CHD9 DDIT4 MKNK2 DMXL1 PACS1 SEC63 PNISR STIM2 TMEM208 CUL4A UNC45A AZIN1 PRMT1 ARL4A MCM2 NOP53 PMVK ENO1 STK26 VRK2 CFP TXN2 AIF1 ECT2 HEATR6 PIGS HNRNPU RSRC1 MED6 PGM2L1 YEATS4 LITAF PEX11B PGPEP1 LDLR CCDC86 SDHAF2 APBB1 TFPI2 MAPDA RBM3 TIMMDC1 WDR36 ZNF83 SPATC1L PSEN1 AK2 COPS9 VSNL1 ITGB1 NCDN CCT5 POLA1 SRSF4 ARMC9 VPS41 RBBP5 SECISBP2L DPH2 VPS36 TRUB1 PRPF31 DPYSL3 ACSS2 EXOSC4 DNAJC4 ZNF260 ZCCHC10 STK25 TBL1XR1 FKBP7 PRCP JARID2 ARL16 CSDE1 LRRC40 CPAP COL6A1 ACIN1 RPL7 TMEM116 WDCP UBE2L3 ZSCAN10 ZNF644 HNRNPF EIF4B YWHAZ OSCP1 DDB1 SLC38A7 PACSIN2 MICAL3 SDAD1 TRMO SLC39A6 HARS2 RAB14 SNW1 AKAP12 NUMB IPO5 ZNF347 SMOC1 SF3B3 PDLIM5 PSMD8 HUWE1 IGBP1 GPBP1 AASS RTCB FLNA PDPR SLC16A1 CEP89 KLHDC3 MSN OPA1 MRPS25 RAB3B RNPS1 DAXX UNG LARP4B EXOSC10 RESF1 MUC12 PIGM UPP1 BBX CCDC51 ZC3H11A FKBP5 SLC39A7 MED11 NMT2 TUBB6 STEAP1 USP44 ESF1 MYO18A DTWD1 EWSR1 DOCK1 ATG4B PSMA7 MRPL37 SPRY1 GNAS SNRPD3 PRMT5 PLEKHB2 NASP POLR3K TYW1 DZANK1 ATAD2 WWOX NDUFA6 LONP2 HNRNPA0 MFSD11 AKT1S1 FBXO7 OSBP TFCP2 ZNF726 TMEM138 RRM2B USO1 VPS29 CDV3 ATM ZNF852 CBS ATP5F1D NSMCE2 DENND5B PDCD2L CCAR1 CENATAC RARRES2 BCLAF1 HSP90AB1
Column: srep28995-s2.xls-DUXB-gene
Caption: Supplementary Dataset 1

Paper: PMC4944136 (part 1 of 3)
